Paper: PMC12730074
Source: Rummagene, which extracts columns of genes from supplementary tables. Genes are given as human symbols even where the study used another organism, and not in the table's order.

Column: bioengineering-12-01323.nxml-Table_4-Code
Genes (5): DIO2, ACKR2, MAB21L3, CENPX, UBA7
